Source: Rummagene, which extracts columns of genes from supplementary tables. Genes are given as human symbols even where the study used another organism, and not in the table's order.

Genes (14): RUNX2, SPP1, B2M, ALPL, GAPDH, BMP6, PHEX, TGFB1, FGF2, VEGFA, BMP2, DSPP, BGLAP, GDF10
Column: v1.xml-Table_1-GENE

Genes (8): FGF2, SPP1, DSPP, TGFB1, VEGFA, RUNX2, BMP2, BMP6
Column: v1.xml-Table_2-GENES

Genes (7): FGF2, RUNX2, GDF10, SPP1, ALPL, GDF2, DSPP
Column: v1.xml-Table_3-GENES

Genes (8): RUNX2, DSPP, TGFB1, VEGFA, GDF2, BMP2, GDF10, ALPL
Column: v1.xml-Table_4-GENES

Paper: PMC5293278
